Gene lists read by software from the paper's tables and supplementary files (Rummagene). Names were converted to human gene symbols, whatever the organism studied; row order is not kept.

Genes (12): LAT2, SLC1A1, SLC1A2, SLC1A3, SLC1A4, SLC1A5, SLC1A6, SLC1A7, SLC38A1, SLC38A2, SLC38A4, SLC43A2
Column: S0007114515001178a.pdf-1-Unnamed_0

Genes (18): RHBG, SLC16A10, SLC1A1, SLC1A2, SLC1A3, SLC1A4, SLC1A5, SLC1A6, SLC1A7, SLC38A1, SLC38A2, SLC38A4, SLC3A2, SLC43A1, SLC7A5, SLC7A6, SLC7A7, SLC7A8
Column: S0007114515001178a.pdf-1-Unnamed_1

Genes (9): LAT2, SLC1A1, SLC1A2, SLC1A4, SLC1A5, SLC38A1, SLC38A2, SLC38A4, SLC43A2
Column: S0007114515001178a.pdf-2-Unnamed_0

Paper: PMC4498463
